Gene lists read by software from the paper's tables and supplementary files (Rummagene). Names were converted to human gene symbols, whatever the organism studied; row order is not kept.

Genes (8): ENTPD1 CD69 TNFRSF9 CD38 CCR7 CD27 CD4 CD8A
Column: DataSheet_1.docx-11-Antibody_phenotype_panel_used_with_DNA-barcoded_pMHC_multimers_staining
Caption: after first vaccination dose (TP2), and 6 months after first vaccine dose (TP3) ( **Supplementary Table S1**)  Click here for additional data file

Genes (5): CD19 CD40 CD8A CD14 CD4
Column: DataSheet_1.docx-12-Antibody_phenotype_panel_used_with_pMHC_tetramer_staining
Caption: after first vaccination dose (TP2), and 6 months after first vaccine dose (TP3) ( **Supplementary Table S1**)  Click here for additional data file

Paper: PMC9873231
